Source: Rummagene, which extracts columns of genes from supplementary tables. Genes are given as human symbols even where the study used another organism, and not in the table's order.

Genes (10): SLCO1B1, SLCO1C1, SLCO1A2, SLCO1B3, SLCO3A1, SLCO5A1, SLCO2A1, SLCO4C1, SLCO2B1, SLCO4A1
Column: nihms-1519502.nxml--Unnamed_0
Caption: induced differential expression of SLCO genes in both NP and PCa (Fig 1 and **Table 2**)  Change in SLCO Gene Expression in Normal and Cancer Prostate Epithelium after Androgen Deprivationfold*SLCO1A2SLCO1B1SLCO1B3SLCO1C1SLCO2A1SLCO2B1SLCO3A1SLCO4A1SLCO4C1SLCO5A1

Genes (8): SLCO2A1, SLCO1B3, SLCO1B1, SLCO4A1, SLCO5A1, SLCO6A1, SLCO3A1, SLCO2B1
Column: NIHMS1519502-supplement-1.docx-0-Supplementary_Table_S1_Characteristics_of_SLCO_Genotypes_and_Potential_Prostate_Cancer_Associations
Caption: consistent differences in RPL13A expression itself were observed in the normal vs prostate samples (**Supplementary Fig S1**)

Paper: PMC6752995
